Paper: PMC5491334
Source: Rummagene, which extracts columns of genes from supplementary tables. Genes are given as human symbols even where the study used another organism, and not in the table's order.

Column: v1.xml-Table_2-Unnamed_0
Genes (8): IRS1 WNT10B WNT5A PDPK1 ROR2 ROR1 AKT1 PTEN
